Source: Rummagene, which extracts columns of genes from supplementary tables. Genes are given as human symbols even where the study used another organism, and not in the table's order.

Genes (2316): TBP SQOR ARIH2 KLF4 CTSB NICN1 CCNH BMPR1A PCGF1 ARL16 FGL2 NUP58 NUDT22 ASB6 SLPI ZNF512B LEPROT RWDD4 PTGES2 UQCRC1 FEM1B EIF4E3 ADCYAP1 EMILIN1 BET1 ATR IRF8 MRAP CTDSPL EBP RBM26 REC8 ABHD11 GABARAP SETD7 SERPINE2 HCFC1 CFDP1 OSBPL11 UBE4B MAT1A PGLYRP1 GNAI2 PEX26 TCF25 KCNN3 CSPP1 SLC25A39 PPP1R14B ATP6V0A2 MAP4K4 PGRMC1 GNB2 E2F5 SUN1 RAPGEF3 MT3 DDX28 VWA5A SRP72 PLIN1 SLC39A3 VEGFC NOP14 GDPD5 ATP6V0E2 CCDC88B ZHX3 CPQ TXLNA ANKEF1 DNAJB12 SOCS6 GTPBP6 ACAT1 GRN OSBP CRABP2 SAT2 LY86 PABPC1 TSEN34 WDR73 RPL26 TBX2 YKT6 LSM2 DES SKP1 TCP1 BCAP31 USP28 DNAJA2 NCOR1 FUBP3 FKBP7 CRIM1 NENF WIPF1 CLIP1 ACBD4 SLC37A4 KLHDC1 ITPKC TICAM1 DYNLL1 METRN PEBP1 LDB1 SMAD1 RELB EFR3B LAPTM4B EMC9 SMYD2 MRPL44 JAK3 APOLD1 THOC1 MIA2 ACSM5 OTUD5 HSP90B1 DLG1 SLC68A1 HIBADH FIG4 GHR SELENOK MAPKAPK2 CLSTN3 JOSD2 NAPG GIPR PMPCB COASY ITGB5 PLEKHG2 SNX10 MGAT4B MED12 BCL9L CSAD NPC2 PRKAR1A MT-CO2 EXOC7 ECE1 UBD ACTR3 SERINC1 NDST2 TRAP1 MCAT CCL1 MAP1LC3B DPF1 CAPN15 RPL10A CPA4 TLK1 IGF2BP2 PIP5K1A LAG3 NOCT DTWD1 ENG ARMC10 ATF6B PNLDC1 RUNX1T1 PPCS C1GALT1C1 CPT2 ARPC4 STK25 ABHD12 COL1A2 B4GALT3 DEFB130A SELENON CYTIP RB1CC1 PTGES3 VIT TRMT1 CCM2 FFAR4 TBC1D13 APBA3 HMGN5 SMC6 KIFAP3 MAT2A FBXO31 CCDC77 CNP SRM FABP3 BHMT2 PSTPIP1 GPM6A PA2G4 ELAC1 FBXO9 EIF3C ARL5B PEG3 PES1 CDK16 EDN1 CLEC7A LIMA1 PNPLA3 SUGP1 PLVAP TARS2 POLR1B AKNA TRAF4 FTSJ3 TBC1D8 ACTR1B AHCYL1 C1RL OSBPL2 MKNK1 GYG1 ABCB7 CHMP5 CNOT12 C3 SLC17A5 PRDX5 TAF13 SGPL1 PPP2R5B PLD2 CLP1 ODC1 LRRC36 GPAT4 TMEM101 ANP32E ACADS NAPRT SMPD2 ANKS1A SDHAF3 RSPO3 PIK3R1 NFATC2IP BMS1 DNASE1L1 IRF2 DENND6B MTX2 SRSF4 KDM6B PSMD12 KBTBD2 SLC2A4 SPARCL1 PCCB SARAF NDRG3 ERN1 SNF8 BLMH AGPAT2 NECAP2 TAF10 ADGRF5 RILPL2 HOXB4 SH3BGRL NDUFA11 HIGD1A CDNF RHOD AMPD2 WDR89 LUM PPARGC1A UBXN1 HGS TARS3 SLC30A6 SNX1 HOXB2 ELAVL1 NRGN APH1B OLFML3 HSPA8 YLPM1 STX7 ADPRS TRIM56 KCNK13 QTRT1 SLC23A2 POFUT2 RNF214 MAPK1IP1L CUL1 RBM4B NUCLEOLIN LBH CC2D1B ADCY3 CGGBP1 DUSP28 PTH1R ENOX2 FLNB PPARGC1B RAB4A ADCK1 RNF215 VDAC2 TMC5 ACTR5 RHBDD1 SENP1 RBM18 OPN3 PRPF18 PRF1 TSPAN6 EIF4EBP3 CREG1 UBE2H DPEP1 OTUD6B CITED1 ASNS TCF15 BACE1 WHR1 PAIP2 TSPAN15 VAPA BET1L TM7SF3 GZF1 AVPI1 SEC14L2 DLST ZFP36L1 HNRNPH3 ANAPC4 AGTRAP H2BC15 CKLF SULT1E1 PLSCR2 ZFP91 WASF2 XYLB MBTD1 DGKD UBE2Q2 SUSD4 RAP1B ITIH2 EPS15 CLPTM1 KCMF1 PRPF6 KCTD2 TRIB3 MFSD11 SNX7 ITGA7 SUPT4H1 SNAP29 CD14 KRT14 KARS1 SBDS UBE2R2 SPON1 BIRC3 POLDIP3 TIE1 VAC14 AKIRIN1 TLE5 MT-ND1 ST3GAL3 ACTG2 TMCC1 DCAF4 STXBP3 PGRMC2 HK1 LEO1 NRARP NUP160 SDF2 BAP1 GNPTAB TOP3B DNAJB1 RSL1D1 CD151 COQ8B SLC22A14 IFT20 FGD1 DLC1 RABEP2 IRF2BP2 GKAP1 GATA3 CRISP1 ITGA5 POLR2F BMAL1 NOP53 GPC4 UBE3B DGKZ DCN GDI2 MYEF2 PXMP2 CDH13 RPS3 SDHD TINAGL1 HPS4 SLC26A6 ABCD1 PTPRB EMG1 PIP4P1 DGAT2 SART1 DLAT MSLN CSPG4 STMN2 ATP1A2 ARMCX5 ZC3H7A SP5 MYO7A DGCR6 MAB21L2 SPATA2L SKIC2 SMG6 UNC5B PICALM ELOC CRLF3 WHAMM GSTO1 ADRB3 ALDOA YTHDF2 PHF11 MMP12 ATP2B1 GTPBP2 BTBD1 COL5A3 SLC22A1 DNAAF10 CRTAP MCL1 ZC3H15 SIPA1 PIK3R2 RAB35 OTUB1 SCD5 AP2A1 NRBP1 LOX COG2 GMEB2 CCN1 MRPS2 ERGIC3 LHFPL2 GPN1 ATXN1 MRPL22 LIPE TBC1D20 RAE1 GRTP1 CALM2 COPG1 GNA13 TOMM70 VBP1 TMEM42 PRPF40A MAPRE2 KCTD15 SESN1 DOK2 PPP3CB ALDH16A1 ADAM9 TMEM62 ST8SIA4 ESRRA TTC27 SPNS1 CAVIN1 NLRP6 BTD IPO13 NPDC1 LYZ CLYBL POLE4 SLC43A1 NR4A2 RPL21 KLHL13 RPL3 POLRMT APOA5 NFRKB COL4A5 MPP2 KDM2A KCTD1 C2CD3 PRDX3 SLC22A7 THTPA CD8B ENTPD6 CDC42EP3 ATG2A PI16 LMNA PANK4 STT3A ZHX2 RAB33B DDX23 B4GALNT2 ARHGAP45 PNPLA6 UTP6 ALG2 TCF3 NOC4L PSMC2 CAP1 HDHD3 SMARCA5 PCF11 MLXIPL MTG1 DNAJB9 TOMM40L RFC1 WWTR1 TPST1 GRAMD1A CYB5D2 MCCC1 ANO10 PODN NAMPT NIPSNAP2 ATG16L2 MGLL FZD1 SLC3A2 REV3L SLC27A2 ACO1 PLEK SUZ12 DCT ESD RBP4 ACSS2 AARSD1 AMIGO1 TUBB6 CRP PRIMPOL NDFIP2 RHBDD2 TPD52L2 VPS26A BCS1L SLAIN2 APCDD1 ATG7 DDX3X YIPF2 CMPK1 NR2F1 NDC1 PSMB9 BCAR1 KDM5D ST13 ARID2 MAP3K6 HPD NT5DC2 RCE1 HADHB IRGM MCAM ELL VEZF1 TWF2 ACOT4 TMEM176B IER3IP1 RND3 HCAR2 KIF26A HSP90AA1 REXO2 EMB REPIN1 ANKRD13D DYNC1H1 MECP2 ACCS PABPN1 METTL9 CCDC117 SRP14 GPRC5B FAM120B TFB1M ADAP2 NDUFA10 HMG20B AFG1L EVA1B SLC25A1 PPP1CB ST3GAL5 PXMP4 PPP1R16A TRAPPC9 ABI1 ATP10D USP21 HINFP FAM114A2 ARL6IP4 VAMP3 HMOX1 NOD1 PTPRA LMAN2 HPGD GSK3B CIZ1 PCMT1 MAPK3 PARN HOOK2 RAB11A LARP1B MPHOSPH6 CD53 TAX1BP3 VEGFB TACC1 MRPS27 SOD1 CRIP2 SCARA3 ART3 FBLIM1 IGF2R FOLR1 CUL7 DYNLRB2 SRP68 TCP11 NKIRAS2 VPS25 LYVE1 COPA SLC16A6 SH2B2 PFN2 LMBR1L TFDP1 AIF1 EGLN1 FHOD1 KLHL22 EBF1 ZMYM5 LONP2 SLC46A1 MAP4K2 NFKB2 TSPAN8 LDHD CDK5R1 CEP68 MAN1A2 HVCN1 ENPP2 E2F2 CCDC6 FAM163B EHHADH SAC3D1 PFDN4 CFB MCM6 PIAS4 FN1 MAN2A2 AMBP SLC25A14 LAMB2 OCIAD1 DNAJC13 RIDA PTPN1 ALKBH4 DOCK6 GGA1 MRPL10 DNAJC4 VASH1 DCXR CTSZ PAPSS1 ACAT2 UBL7 CLN3 ID2 RPS19 PHGDH FKBP5 ATP5F1A PIP4K2A AACS GNPDA2 CLDN4 TCEAL1 TRAPPC5 BRD3 SLX4 NDUFS4 SELENOW RPL7A EXOSC1 GSTK1 TLCD1 ANXA4 SSR4 GRIPAP1 FJX1 HERC2 PFKL SERF1A RGS10 ATP5F1E RETREG1 ORAI1 SRP9 BCAT2 ZDHHC1 SPR AMMECR1L ACTB U2AF1 SLTM RPL32 MRPL4 RAB36 TTC14 MT-ND4 ZBTB7A TMSB4X NPEPL1 AHSP SLC25A3 SP1 KLF6 NUMA1 PIK3R6 HACE1 GSTM5 DHRS7B CDC16 OGT SMARCA4 ECI2 ZEB2 UCHL5 SNX33 RASGRP3 GBA2 EML4 NDUFB3 RNF5 REEP5 PHKA2 VAT1 TLR2 DAZAP2 DROSHA CHCHD10 TOP2B PSMD14 LRRC45 CFP EXOC4 TRIO HDAC6 FBXO21 GMPS GBF1 MEST MBNL2 MRPL36 MFNG CDADC1 LDHA CASKIN2 RSU1 LZTS2 NR1H2 RAB1B COQ10A AKTIP RAB5A ASCC1 TNFAIP8 IFRD1 AXIN1 FBXO4 YIF1B LGALS8 RFNG YEATS2 SCFD1 CCNL1 LAMA5 TTLL6 NMD3 S100A4 LARP1 CAPNS1 ARMCX3 PRKAB1 UBE2A SUGT1 FDPS IKBKE HSPE1 SMARCA1 MRPS18C RPF2 SLC30A1 METTL27 GLG1 CCT4 CMBL TRIM47 ALKBH6 SNCG ZMYND8 HOXD8 TRIP12 NDUFA12 HSD17B10 FZD2 DCUN1D5 MRPL55 AGPS PCMTD2 KCTD12 CX3CL1 RXRG MRPL46 RSPO4 TRB INPP5K MITD1 GPN2 ENOPH1 GORAB COX7B OAF DDO PHKG1 TAL1 SLC25A29 U2AF1L4 CRAT CD81 TSHZ3 TXNDC5 TNFRSF12A CETN2 YEATS4 TESK1 ATP5MC2 SLC25A44 DLK2 XYLT2 BTBD6 NUDCD2 YWHAZ BLTP3B PPP6R3 DPT HCAR1 GAMT GTF3A SHBG SCAF11 PKN3 HSPG2 CYP1B1 DCAF13 SYPL1 MMP7 HPS1 STS COX15 AZGP1 PRR12 MRPL39 RPL13A CLEC3B NID2 NCALD BOLA3 BUD13 ANPEP PAOX CAV1 QTGAL OAT STARD10 NPR2 WDR48 LMNB2 GRB14 COG4 ANKRD46 USO1 ADH4 LUC7L NABP1 LIMD1 HOXD4 PARP16 CLDN22 INTS11 CRIPT CITED4 RBM38 PFKFB3 ZNF445 LZTR1 MBD3 DDX21 SLC25A12 SOX17 TRIP6 PJA1 FGD6 PEX10 SNX21 ERBB2 RACK1 GPN3 ISCA1 RNF25 DCAF11 SULF2 ABHD3 GLRX3 NUP62 ACTA2 CDS1 DLD VSIG2 SSR3 MED28 ANKRD50 MEMO1 H2BC21 CCL7 MFSD8 HS3ST1 TUFM PSMD6 ATP5PD PEX6 ELP6 TYSND1 AHSG RUFY1 RAB32 UBAC2 CLEC4G IL17RD TNFAIP3 STARD13 ZEB1 GAN KPNA2 SLC25A19 TATDN2 PRRG2 WDR93 COMMD4 CYB5B RPL24 ULK1 FBXL16 RYK DDX27 SPARC NT5C MPZL2 ASPNAT SNX27 ZDHHC4 RCHY1 ABCB8 PUF60 PHTF2 ELP1 ST6GALNAC2 RAB9A SIRT2 BAHCC1 RUVBL1 SCAMP3 IFIT3 HIGD1B ANO1 PTGR3 PRPF4 ST3GAL6 TMEM140 RHBDF1 NUDT5 KDM5A CNNM3 LCN10 LYPLAL1 POLR1E LAMP1 TRIP10 NTAN1 RNF181 CSTF3 ORAI3 EED CDSN STEAP2 SPC25 ADAMTSL2 CHD4 RPL22L1 PPP4R3B ERGIC2 SLC39A10 PPP1CA MED21 KANK2 TCOF1 PGM2 PKM GTPBP1 PEF1 PLA2G4F MKS1 FEZ2 HACL2 PHB2 CRYAB LAMTOR2 ORMDL3 MRPL20 VGLL3 POM121 MAML2 F9 YWHAE APBB2 ARHGAP33 WIPI2 AP3D1 MOGS DDT OSBPL9 SHARPIN ITPR3 YJU2B ARRDC3 QTMAN KCNIP3 BCKDK HDAC4 FNBP1 NCAPD3 CD52 RER1 DDX52 ST3GAL4 KCNN4 FARP2 CCNG2 TAF6 INPP5A AP2S1 BANF1 BPTF NIPA1 ABHD14B MRPS9 NTHL1 MACROD1 NFIX GALNT16 ALDH6A1 ERBIN CHST5 H1-10 B3GAT2 COPE NOTCH1 PDHA1 ZBTB45 NDUFB5 CD164 ZKSCAN3 LONRF3 ARHGAP29 GPT SLC66A2 SAMD9L PSMG3 BLCAP MAP2K1 FANCE RNASEH1 ABCB6 RASSF3 PARP3 ABCB4 FAM13A HSPD1 RAD23A GNPAT DIXDC1 TOMM34 ZC3H12C PACS1 TCAF2 CRACR2B GJA4 GORASP2 AMIGO2 FAIM AFTPH TSPAN18 TPPP3 KPNA3 MVK MRPL34 ZNF260 KPNB1 PTBP3 IL17RC CELA2A COX11 RBX1 PMEPA1 DNAJB2 ATXN2L ADAMTS9 WDR3 FAM131A PLAC8 ADRM1 HECA SLC35H1 PBX2 DIO2 FBXW4 PARP12 SELENOP CELSR2 DHX38 COL4A2 VPS33B POLR2G NSUN2 DHX33 SIX5 AXIN2 HNRNPF CDH16 SBSN DHX34 TPGS1 CORO2B AQP9 RNPEP TMEM128 EBPL PDGFRB CSTB TMEM109 COL15A1 TDRD9 ALCAM GLDC EFNB1 DUS4L TPRKB CDH5 CYP20A1 SLC34A1 WBP1 FRS2 SGMS2 THAP3 SRD5A3 RPP21 VCL SLC27A1 CHMP2A SERPINF2 ASB8 SIVA1 YJU2 RUVBL2 SDHC PLEKHM1 RAB31 AGPAT4 TTYH3 POLR1C TAF5L CABP4 APBB1 BMP6 BTBD2 VHL FUZ ARFGAP2 IFNGR1 ARL1 HAMP ARCN1 TFIP11 SAP30 FOXC2 BCKDHA ANGEL2 HAGH LYPLA1 TBC1D10A MT-ATP6 PSMD10 GTF2H4 DDAH2 SPATA6 APOM PIGP CTNNB1 CPS1 GPATCH2 GRAP PIGU HYAL1 RGL2 GMFG BUD23 CAT C1QTNF12 TERF2IP PDCD11 DHX15 BCL2L12 HMGN2 UPK1B TMSB10 IAH1 MRPL9 DPP7 SPON2 CIB2 PKP4 RETREG2 PTGES COX7A2 DYNLT2B NDEL1 WDR82 PCYT2 PDK2 TAB2 SERINC3 TMEM43 NLGN2 SMO TMOD3 NUDT1 PRMT1 SEC63 MORN2 CYP8B1 PPIE HBEGF PLXND1 MKNK2 SPG21 USP5 TGFB3 SEC61A1 CRX RHBDD3 GSDMD CD164L2 COMMD5 HDAC8 SLAMF8 GSTT1 R3HDM2 GEMIN7 UQCRB MYH9 KLF3 RAB18 CBLB ARID3B FBXO33 BCAS2 KNG1 SEC11C SCAF1 DMXL2 GPR137 IRAG2 FANCC TTC8 PRR3 FAM168B INO80B RNASEK NUP107 FBXO8 PHOX2A NFYB FKTN SLC36A2 DAPK3 EMC3 FAM120C APOA2 ORC5 YAF2 CDK9 DDX41 UNC93B1 PARD6G GTPBP4 TSEN15 OCRL CNOT10 MOB4 FLII GPR65 AGO2 GATAD2B SLC22A4 FANCL KLHL26 CPA3 YWHAB CSNK1E UNC45A SNRNP200 SURF4 CEP152 DAB2 SH3GLB2 TMED1 SPAST ISY1 GALE COG6 RHBDL1 DALRD3 FOXN3 SLC25A10 USP1 ADIPOR1 KLHDC8B DENND5B ATG16L1 CDK2AP2 JAG1 SLC22A3 FIGN FN3K TALDO1 SORL1 MPST MRPS34 NADK F8A1 TRABD ATP2A2 TXNRD2 RAF1 LYSMD2 SPINK8 PLEKHA3 RGMA ENTPD2 LPL PON3 TSHR DUS1L DGAT1 DEK NDUFA5 NDUFA9 ADAMTS2 INPP5D TRIM28 USHBP1 RTF1 SFRP1 SMURF1 LPGAT1 PHF21A PCOLCE2 G0S2 PRPS2 H4C12 DIS3L NDUFB2 C2CD2L RORC LDAF1 EHD1 GPX3 STARD3NL SCAMP1 SMTN PIK3R3 MEOX2 MMD FHIT SUN2 AK2 KLHDC3 HYI LRG1 PRKAG1 BDH2 APOF F13B ARMCX1 IFT27 ACTR10 NAGA PYCR3 DENND2A CREBBP IFI27 ITIH1 YME1L1 AHCTF1 CUEDC2 FBP2 WDR53 RPAP3 QDPR GOLT1B GMIP SCAF8 MUC16 RNASE1 TKT SLC29A3 HPX IFITM3 TRPC4AP RBCK1 FAM234A LCN8 GTPBP3 TNS1 UPF1 GALT EPS15L1 FERMT3 STK11 SBK1 LRP1 ZFAND3 JPT1 ETFA NDUFB4 HPRT1 ARHGAP24 TAF9 LAPTM5 RPS10 PDE2A ZFP90 SOS2 H2AC20 SIAH1 TJP1 SYNGR2 NR2C1 ZBTB5 BAG3 CTDSP1 TGFB1 MPEG1 ZNF219 CACYBP DNAJC5 ENPP4 HLX CHUK ESR1 GM2A NR2F6 RTN2 NME7 TMCC3 M6PR DLX2 DCTD PRM1 SEC61G ISG20L2 TST RPL18A STRAP INHBA SEC24D RNF166 SLC39A6 CSF1R SLC25A35 ZBTB2 NDUFAF2 MOCS2 GPHN RPL39 KAT6A ZC3H18 SIGMAR1 SDHB SMAD5 TMEM184C MAGEE1 GALM TUBG1 TUBA1A DTNBP1 OAZ2 ULK2 MST1R RNASE6 FTH1 UNC119 PNPLA1 DVL1 YBX3 USP20 DYNLT3 HDAC11 JUNB CD320 LENG8 FLVCR2 GGACT SULT1A1 BBS5 DCTN1 LPCAT3 TNS3 POLK ITM2B S100A10 MED16 SETD3 TSPAN31 RPF1 RRP1 PAM DOT1L STAU2 ARL8A GHITM RPH3A PGD H4C6 RING1 PUS7L MDFIC OGFOD1 CELF2 NFU1 CAPRIN1 TFG RABGGTB RTN4RL1 ZNF394 RAC1 SNRNP70 MYL6 TLE2 SLC25A17 EFNA1 PALM NHEJ1 CYP4B1 CPXM1 SMC5 GALNT18 TMEM17 ETFB SNX3 CDC123 IFITM2 CTCFL H2AC21 GATD1 CDKN2B KRCC1 SFRP2 TNKS2 LGALS3 CCT5 TEAD2 VPS29 TRIM11 ARPC2 RAB5C KTI12 UQCRC2 HADH GALNT1 THBD ATP13A2 DHX37 MRPS15 SETMAR CYC1 ACKR3 FAM110C MTRF1L DDIT4 CEBPD CPSF4 LEPROTL1 SETD1B ESRP1 CCL5 NABP2 ZFP36 IL16 DNMT1 MYADM ACTA1 SARM1 GIN1 PPOX CHMP4B TMED9 SGTB NPTN UBQLN4 TSSC4 PEX14 UBL3 ATP5F1D MSRB1 FGFRL1 CASC3 ZBTB46 USP4 STX6 EFHD1 DRAM2 SLC35A4 RPL3L BTF3 RAB21 ADAMTS16 TENT4A SGSM1 DNAJC7 ATP13A1 MRPL28 RIN3 CLTRN FOXP1 KCNE5 COG1 ATP10A CHCHD5 RIGI TCN2 LILRB4 UBE2Q1 NUDT21 ANTXR1 NPFF VWF RASSF7 P3H3 PLRG1 CLIC1 PDCD2L SCN7A BSDC1 PKD1 SEC61B EHBP1L1 POLD4 TECR MYOM3 SLC7A10 LIN7C BHLHE40 FIS1 ABCD4 EIF4A3 OGN MMP17 CCDC90B CHD8 ABLIM2 MAPK1 PEPD TANC1 NUDT8 WBP4 ZFAND2B GPR135 STX17 BHMT TBCD PPARD SCLY GIMAP1 ART4 PLA2G7 WDR24 GTF3C2 TIA1 RNF123 VPS72 ARL2 PPM1M PUSL1 HEXB CSF2RA GSTA4 TSPAN12 DPY30 THAP4 STAC HES1 PPP1R8 SLC19A1 TAX1BP1 RPS19BP1 PLS3 TMEM120B NELFCD CCL11 CAMLG RMND1 SIGIRR PRICKLE3 EPHB6 ANKRD10 DEDD ECHS1 KLHL21 EMC8 CCDC124 WRAP73 PGGHG SLC25A37 AGT RETN CMC1 FOXA1 NDUFA13 KRR1 SUSD2 CISH TIMM44 TRMT10C APPBP2 HEYL CC2D2A CYP51A1 SCNN1A TBC1D25 DUSP19 KRTCAP3 CNIH1 KCNK3 ELOVL6 HGSNAT AFG3L2 CYB5A IRAK2 CD36 YBX1 RHBDL2 NUDT2 LY6S GRK6 CPEB3 AFF1 GRIK5 LNX2 TMEM120A TBCEL IARS2 NUB1 CAPN5 MKRN2 AGPAT3 PYCR2 NRBF2 CHST7 VPS4B UBE2J1 ZNF280B KYAT1 TM9SF2 IFIT2 HOXD10 TRHDE EIF4H PTGER3 CLK2 FMO1 CFAP20 GAPDH SH3GLB1 CYB5R1 CAMK2B RALA ECSIT PPP1R1A PPP6R1 LCE1E MCUB SKIL PROP1 PAQR5 NECAP1 LRIG1 RSPO1 TLCD2 MTAP NFX1 ACTN4 TEX261 OXCT1 CARM1 MVD SLC25A16 RAB13 GPER1 ARFIP1 MTMR12 TMEM129 SLC30A2 RAP2A TXNIP SPCS1 HIP1 ADORA1 TTR GALK1 ATP1B2 VMA12 PVALB IFT56 PIN4 EIF5A PCK1 GPD1 IL10RB KEAP1 SULF1 IDH2 RAVER2 PLOD1 RAPGEF2 ST6GALNAC5 PPIL2 EIF4G1 VAMP8 RASL11B DHPS HNRNPC ACTL6A ARHGDIG PF4 NDUFB9 SLC1A4 CCDC91 MOSPD3 ACO2 APOBEC1 NTSR2 BAIAP2 CTSS BIN3 THNSL2 RAB10 ATG5 CTDSPL2 CDKN2C KMT2A CHCHD4 MRPL52 EGR1 PHF10 PRPSAP1 TMEM39A ZFYVE16 KLHL7 CTDSP2 REV1 RBM39 GLTP PLAGL2 TMEM143 TPM2 CETN3 FSTL1 VPS26B PTGS1 HNRNPLL PLK3 JAG2 MATR3 HOXA5 MAP3K3 SLC31A2 EVC2 SETD1A DHRS4 FYCO1 PLP2 KIAA1217 BTG1 DTX2 UBE2M NR1D2 SLC1A5 WFS1 PRRG3 CD163 CORO1C NDUFAB1 FKBP10 TREML1 RRP12 NFKB1 SOX13 ASAP3 VPS36 EXOSC4 LHFPL6 MARVELD1 RPRD1B PPIF COL16A1 KRT10 COQ9 TIRAP ALDH1A1 DAB2IP NAPEPLD HSD17B4 ALG1 B4GALT7 FBXO25 SIL1 RASA1 ETFRF1 SLC75A1 ARHGEF1 CEBPB METTL21A SAFB PRDM4 PPP5C CEP85 SSH3 PEX16 ST6GALNAC3 EMD MPDU1 PYGL TXNDC12 ZNG1A EXO5 C8B IDH3A PREB ALDH3B2 FABP4 ADGRE1 SNX20 CCDC85B CD99L2 ATP6V1H SOD3 NCKIPSD EVL NR1D1 HUWE1 PTP4A1 CCDC28B ALDOB SBF1 NUDT13 ANXA1 CLPX GPT2 KRT23 XPNPEP2 MTERF3 MTMR1 TNFRSF25 CCT8 LETMD1 PDK1 P4HB IGF1 YTHDF3 SCAND1 KLF13 ZFPL1 IL21R AOAH KCTD5 XRCC3 UBE2Z NOMO1 HTR2B PRELP RASSF1 CST3 TMEM160 FOS PUS3 PGP MAD2L2 DDX50 SIK2 ESS2 LRRC8A RARRES2 SCTR SNAI3 PPP4R1 ALDH1L1 COQ2 RBSN EME2 CLK1 INSM1 RUNDC1 BRCC3 ATRNL1 GLB1L TMED2 CRYBG3 DDOST COL3A1 SMU1 LINGO4 S100A16 PLAA DNAJC17 RPRML ATF7IP CBX1 MGST2 CEBPA BAX CDC73 TRAF7 ATP2C1 CHERP PSMB1 TEK AIFM2 DOLPP1 HSD11B1 NIT1 GTF2F1 NDRG1 VPS4A BCL6 CCDC25 CCNT1 MANSC1 TPP2 PSME3 EEF1B2 MTREX MLYCD FBXL6 TMEM9 PRPS1 PLEKHF1 MRPS6 PMF1 COX6C MON1A ELMOD3 IPPK APOA1 PGAM5 PLEKHM2 ADAT2 SLC2A6 PRKAG2 PRPSAP2 CDK5 ID4 UHRF1 TBC1D2B GLUL CDC42EP4 RRAS2 ZNRF2 DHX36 PYROXD1 MT-ND4L ADPRH ACADSB MRM3 ZBED4 LMF1 SUMO2 DSTN FBXO46 VAPB GOLGA1 GRAMD4 RGS11 MRPL40 EXOSC8 SETD5 CUTC MED31 GAS7 MED4 SLCO2B1 THRSP CDKN1A OXR1 CD55 TTF2 LARGE1 WNK2 RNF31 SYK BRPF1 ENDOD1 NDUFAF1 COL8A1 GPR160 FCF1 ARFGAP3 PORCN EHD4 HNRNPA0 PPTC7 SDC3 BBS9 RPP40 MAGOH POMP SETX SLC50A1 C1QTNF5 DRG2 CHCHD7 RBM43 UBXN10 RNF11 PBLD TRIM39 DYRK1A DCTN6 RHOB HSDL1 KCTD3 METTL17 ASNSD1 SCHIP1 TRIM68 IGFALS NCKAP1 ACADM ADAMTS15 KCTD17 MICU1 MAP2K3 BATF2 ATP6V1A EID2 BCKDHB ABHD5 ACP2 PLCD1 CAPSL STMN1 SPEN PHAX PITPNM1 CMAS ZBTB16 KRTCAP2 SNTA1 NUDT19 AGAP3 RPS3A ACVR1 PDIA6 APLNR PDZK1 NDUFB10 NEU1 UNC45B CD47 HERC4 TXN TBC1D19 B3GLCT DHDH PMM1 EHD3 H1-0 SMARCB1 ZC3H6 ABHD14A SETD6 UAP1L1 SLC38A6 EDNRB GPAA1 POLR1F LYPD3 MYCL STAT5A SAR1A CDK13 GLRX5 VPS39 SGTA HAUS1 CENPB EIF3K HNRNPAB ACY3 GMPR TRIAP1 SLC4A7 AGO3 MYD88 GSTT2 TOR1B ASS1 VPS37C ARHGEF5 TNK2 SNU13 SRGN MAPK6 VWA3A COMMD1 TMBIM6 DAZAP1
Column: 42003_2022_3369_MOESM3_ESM.xlsx-Fig_1a_b_c-2wHFD-id
Caption: Supplementary Data

Genes (142): EPDR1 GBP3 SRPX2 UCP1 SLC15A3 HIP1 SYNE2 SFRP5 IRX3 FAM20B NDUFB9 CYP7B1 GOLIM4 ADGRE1 ANKHD1 GPX3 DUSP3 ACTA1 FGF13 LGALS4 UBD HSD11B1 ACSM3 TOR1B CUZD1 APOM SNX30 COL16A1 CLEC7A NUP210 MMP12 CHCHD10 TPH2 GPD1 TIMP1 IRF4 NEDD9 ATF3 MYCL THBS1 S100A8 TGM2 AKT2 OLFM1 FPR2 SLC66A3 TREM2 CYB5R2 ATP2A3 LAT2 ELOVL6 RHBDD2 HSPB7 CALML3 PODN S100A1 APOA4 FLRT2 MMP9 ATP1A2 NDRG1 CD68 BMP3 KLHL21 SLPI PMEPA1 MLXIPL ZBTB7A LGALS3 PCOLCE2 MYL4 MEGF9 LPGAT1 H2BC11 DNAAF10 ABCD2 PRTN3 CD52 LGMN LRRC8A SLC4A7 SAA1 COX7A1 CREBBP CLEC2D MYO1G PVALB SYP ACTB SLC5A7 NRG4 ABCG5 TOB1 SLC5A6 PIK3CB ANXA1 DBP CCN5 CHD1 SELP G6PC1 ABCG8 ZC3H18 LUM GAMT RPRML CYTIP BLCAP ZEB1 NR2F6 FAM13A MYO1F GBF1 SLC2A6 NR2F1 TNKS PCYT1A H2BC14 TTYH2 ACOT4 SEPHS2 EGR2 CLIC6 CD274 ASPNAT IGFBP5 IDO1 CTSS LIPF IGFALS SLC1A3 GPNMB MT-ND5 FKBP5 VGLL3 CMA1 BACH1 SHE AHDC1 COTL1 FABP3 TMEM120B
Column: 42003_2022_3369_MOESM3_ESM.xlsx-Fig_1a_b_c-8wHFD-id
Caption: Supplementary Data

Genes (914): CC2D2A MPEG1 TLR1 GREB1 SPI1 ALAS2 RPL10A CCR5 SIRPB1 GNGT2 DLG3 DMKN TMEM120A VAMP2 CES3 LY9 HTRA2 CNR2 DDC GRHPR KIF22 RYR1 ACO2 DAW1 PPP1R1B SORT1 CCL4 TCEAL5 ABCG1 HP SMTNL2 NUS1 NPR2 TNFAIP2 PITPNB SLC37A4 ACER3 DCTN1 PDE1A LSM8 FOXC1 CD53 ECHDC2 CHST1 RENBP PRR15L MS4A7 H2AC15 HCST TMOD1 CCN2 S100A8 SEMA4A KDSR MTHFD2 HPCAL1 SLC5A6 CCNB1 SYP ACSBG1 CLDN5 PLIN4 EPHX2 PLEKHB1 NDUFV1 TUBA1C PHACTR4 RPS27A IL7R TAPT1 TMEM176B FNDC7 COL4A3 SGO2 CDKN3 OTOP1 MAPK8IP1 PSMB1 TAGLN2 TM6SF1 CDH16 ACER2 SPINT1 EHD4 VWF LCTL GJB3 ARHGAP21 HMGA1 PIPOX IKBKE NCEH1 LRRC36 CSTB ARPC1B MCM2 ROGDI CD84 ACTA2 HK3 POLI FEN1 RASL11B INCENP HNF4A UAP1L1 XBP1 WAS RHOC NEURL2 MMP2 PRKCZ PPP1R3C DDIT4L TRAP1 ANXA3 ITGAD F13A1 PI16 CDHR5 SLC4A1 CLN3 MYL9 NME5 SLC37A1 IL17RB SLC22A1 TLR6 GRB7 TGFB1 SPAG6 PLIN2 HOXB9 MCM5 DRC3 ORM2 LDHD SLC25A37 FLRT3 GCNT1 SLC6A9 LGALS3BP LST1 NCKAP1L ZFAND3 LPXN GFPT2 TLR8 SLC38A5 C1QA SERPINB12 ARL11 NDRG1 BBOX1 YBX3 MAD2L1 UCK1 MFAP4 POPDC2 CDKN1C ASNS PLXDC1 CORIN GLIPR1 TMEM100 NCF4 ACACB GPR50 FXYD5 GLTP ARHGEF16 ADIPOR2 MMP9 MSMO1 TIPE2 SHISA2 FIGNL1 ADGRG2 SPC25 EBI3 BLVRA IFT81 PVALB C1QC SFXN1 OSTF1 TLCD4 TLR7 LZTR1 HSPA2 ST6GALNAC2 PLK2 APRT CADM1 HEXA PLEKHO2 IFI30 HMOX1 SYNGR1 HSPB8 CYBA ESRP1 SLC39A11 GNA14 PRSS8 DYNLL1 SLC44A4 MYO1E CITED4 ATP1B1 SGPL1 GPR68 SLC7A9 LAT2 ADSS1 TTC28 SORCS2 DNMT3L FYB1 EMILIN2 NHERF4 GMIP MT3 ATP2A3 BCL7A CPLX1 LRP2 ARHGDIB VASN SLC5A7 TCIRG1 RGS1 ENPP1 CMTM7 IGSF5 AOC1 THOC6 SOX9 TMEM79 PHKG1 SLC11A1 EGR2 LMAN2L SPDL1 NES PTPN6 CFAP52 CLIP4 MFAP2 CTSZ BAG1 APOC4 SLC30A2 MFNG ATP1A2 CUL7 CD14 C6 PLP2 ADGRE1 TRIAP1 DOK3 LY86 GIPC2 IRAK2 SC5D FADS2 RSPH1 WFS1 GHRH LAPTM5 SNX8 MLF1 BEX4 BLCAP MBOAT1 IGSF11 CENPL COL3A1 MMP11 CDS1 SEPHS2 GDPD3 SDC3 KCNK5 UNC93B1 PLK1 IL15RA HVCN1 CD74 ACOT1 PYGL APOBEC1 CDCA3 NLRP6 EMP1 RGS5 REEP1 H2AZ1 KRT19 RSPH4A H2AC12 STAC2 ACADSB SLC25A18 F2RL3 INMT SFRP5 H2BC9 ALDOB SLC44A3 FRRS1 MYCL CCDC92 ARHGAP25 NR1D1 EIF4E2 WNK2 ACTN1 VSTM2B IVNS1ABP CCL3 TIMP4 ADCY8 FERMT1 AMN CCN5 LYVE1 AURKB DNAJB2 MATK AXIN2 ACADVL CFAP263 PDHA1 CDCA8 HYAL2 WWC2 PRR18 CDK5R1 EEF1AKMT1 FOLR1 FBXO31 GALNT18 CUZD1 TIMP1 C1QTNF12 IL13RA2 C1QB UAP1 GALNT16 PCK1 EMP3 SLC16A10 EEIG1 AQP9 VSIG4 NFKBID HCLS1 FABP3 PRKCD RPIA ARID3A IRAG2 GPX3 CORO1A SCNN1A LGALS3 RGS7BP PIGH HSPA12B SSU72 FADS1 CLXN LRRC23 VIL1 AGT CSAD FZD6 ARHGAP30 CD300LB IER3 RILPL2 RPRML GPR34 KIAA1217 TROAP CSF1R GAS2L3 PRPS1 PKP2 RHOG ALDH3B1 HOXD4 SCCPDH CP CLDN10 P2RY14 PAQR7 CALML3 EMP2 P2RY6 RFTN1 SLC15A3 BLNK INPP5D SNRPD1 TYROBP ARL4A FCER1G CRYAB PPM1B TMEM45B H2AC13 ZBTB5 NCAPH SLC27A2 ENPP5 SIGLEC1 SRP14 CREG1 KRT79 SIRPA SLC41A2 GABARAP GSTM5 CALML4 AREG MMP3 PRR13 IL10RB ITGB2 GPRASP3 MCOLN3 CD72 UHRF1 CDKL4 FBP2 RBP4 SNX20 TLR2 CASP1 VIT HIBADH AHNAK2 TENM4 ACOT4 ALDH6A1 PARD6G RASSF4 AMIGO2 C1QTNF4 PRICKLE1 IGF2 B4GALNT1 RIPK4 CHAF1B ATP6V1A APLNR ERH NET1 RAB25 NME7 BEX2 DROSHA ZC3H12D LUM RGS10 HOXA7 NUDT11 F7 ATP6V0E1 VAMP8 GSTO1 SLAMF9 EDNRA P2RX4 NRG4 FASN FAM13A GJA1 METRNL CLIC1 NECAP2 MYCBPAP TPRA1 CD37 EDN1 ANKEF1 WFDC2 PTGIS ENC1 ERRFI1 POU3F1 CLIC6 CD52 SOAT1 RAB29 RBPMS2 ABHD14B ARHGAP4 GUCA1A GPT2 PTPRB KLHL14 GLB1L2 LMNA NID1 HCAR1 PRRX1 MMP7 STARD10 CENPA FGFR2 EEF1B2 LILRB4 LAMA1 TICAM2 ALOX5AP TXNIP ALDH1A1 HAX1 EVL ANO9 COX6A2 PHGDH CD276 KRT8 ADAMTSL5 ANPEP TIMM10 CARD11 LAMB3 GSPT2 ASB2 LGMN CLDN2 SP5 MDH1B SAP30 ANO10 SCAMP1 WFDC1 TCEAL8 LZTS2 LLGL2 PF4 FOLR2 SMOC1 GADD45B CFAP65 RAC2 ADRB3 CAPG SLC2A3 SYT12 ACVR1C IRF8 SPSB2 GINS1 HTR2B KCNE5 EVI2A CDC42EP3 PRC1 MKNK2 PALMD UGT3A2 SIK2 ADCY7 POR SLC35F3 FHL1 ZRANB3 TMSB10 RETSAT VAV1 MYO1G PLD3 H2BC14 MMRN1 DDO CD68 PIP5K1B LCN2 TREM2 BUB1B RAMP3 PLP1 C2 SRD5A2 IL10RA CLEC4D CDK2AP2 KCNK1 SESN2 LHFPL2 HEXIM1 SCN7A ATP13A2 GAS7 PIK3AP1 KCNAB2 IRS2 HOXB5 FBXO10 LMTK1 HSD11B1 OSR2 DPEP2 PTP4A1 EEF1E1 HOXD8 ATP6V0A1 S1PR2 ARG2 CAD PODXL H2AC7 CYP2E1 TEKT1 GPR176 WWC1 LSM3 GDF3 ACSM3 CHRD CCL2 NQO2 DLG5 UCP3 GHR ARHGAP9 ATF3 FERMT3 AGRN FAM20A GATA2 FCGR1A NANS CFAP45 ARHGAP22 FPR2 DYRK3 RASA1 MCUB SULT1C2 PTPN18 NIBAN2 CAVIN2 GPRASP2 SFRP1 DDIT4 GPNMB SRGN TPH2 AARD ATP6V0B TBXAS1 CDK20 SDHAF3 RHOBTB1 GUSB PSMB10 USH1C MAP4K1 PLEK SLC19A2 CYP27A1 TMEM208 STEAP2 STMN1 DYNLRB2 NR2F1 AIF1 IYD VPS37B LIPF MNS1 LCP1 F10 TMEM106A CXCR4 MST1R ABHD12 KLC4 CSF2RA HCAR2 MED11 TSHZ1 PSAP NPC2 SH3GL2 LYZL4 PSMB8 PBK ODAD1 LRIG3 CPXM1 KCNK13 CHD7 CTSA SELPLG DNASE1L1 TSPAN7 PCBP4 BICC1 SLC2A13 H2BC15 GSTA3 MCTS1 DHCR7 TTC29 HOXB7 EPS8L2 ARHGEF19 REC8 CHPT1 GATA6 CALM2 PDZK1IP1 PCCA SVEP1 PIK3CB LRRC34 NME1 PHLDA1 DOK2 COA4 THBD CIDEB GNG2 ITPRIPL2 NKIRAS2 HIF3A AKAP8L HDC SUSD4 AHI1 CLEC7A OSBPL6 GDF15 KRT18 COLGALT1 FBXO21 FBP1 KLHDC9 GPR137B ADAMTSL4 CYTH4 TNS3 NLRC4 MMD2 UBE2O FBLIM1 MCAM CHAC1 UBD TMEM97 DPPA3 GDF10 AURKA ATP6V1B2 STAP1 HMOX2 ATP1A1 CFL1 BTK PPP1R1A CNIH4 KCNN4 APOBR CCL7 PFN1 SPP1 SH3BP2 NPY GSTA4 NOSTRIN KCNB1 KHK LIMS2 B4GALNT2 CDKN1A CTSL TMEM179B ACTA1 BCKDHB SH3BGRL3 MFGE8 NDRG2 PDLIM3 PLTP ALDH2 SDF2L1 LRP12 CD9 CTSK SLAMF7 CTSS FOS BUD31 COTL1 CHAD STBD1 SLC1A3 TMPRSS2 IFT88 ACTG2 PLAUR CPA2 SLC66A2 PAQR9 ITGB4 FLVCR1 NEDD8 DNAI4 IGF2R PYGB RPL31 SLC39A4 ADAM8 FXYD6 ST3GAL6 PDZK1 S100A4 PCCB CD180 PRKCB PRODH EFS PLAU MYO1F MMP12 ELMOD1 ADAM7 DAXX TNFRSF11A FGD6 RAB8B CCDC80 IGF2BP2 IRF5 FFAR4 PLCG2 ALAD PTCHD1 NRM MCM6 CD83 SEC11C C5AR1 SRXN1 NRBP2 LY96 PCOLCE KLB CAMK2N1 BAX ABCB4 DHRS9 DNALI1 CD63 NT5E ANXA1 RPL13A CAMK2B MYO5B POLR2G C7 IL1RN TRAPPC1 ARRDC3 CCK ARPC3 PMEPA1 GDE1 SLC30A3 PIM3 APCDD1 CYB561 PRM1 TMEM184A HOXB6 BIRC5 CDT1 TPCN2 GRN TM4SF4 HOMER2 PPIL6 SLAMF8 RNASEH2B STT3B ENO2 SQOR GADD45G CLRN3 PTGDS ALOX12 GPR65 PSTPIP1 PPARGC1A LRRC51 DEFB129 GPC3 GMFG TUBB6 CLDN3 CCDC86 ELF3 VAT1 GPR183 H2AC11
Column: 42003_2022_3369_MOESM3_ESM.xlsx-Fig_1a_b_c-20wHFD-id
Caption: Supplementary Data

Genes (1046): LUM TAPBP WWP1 ADGRF5 MYRIP IL27RA CXCL16 CASP1 KISS1R SLC30A3 CORO1C HCAR1 CARD11 NDUFB8 MDH1B TRPV2 PDCD6IP TBC1D1 SH3KBP1 ITGA5 MAX GPR176 ADAM17 NUAK2 VEGFB DENND4B SFRP5 RHOBTB1 ARL11 IKBKE ATP6V0A1 SCCPDH DDO PTPRO ZFAND2A ATP13A2 PABIR2 MOCS1 DTX4 IGF2 KCNJ2 GMIP SGK1 ATF3 TPBG WAS KLB STAB2 IL3RA CBX1 GSTO2 CIDEB PPARGC1B LAMB3 RAP2A SH3BP2 PLAU SLC66A2 KIF22 CD84 TRIP6 TWIST2 PLCG2 KHK FEM1B IL15RA KDELR3 GSTT2 ASF1B CMTM7 MDM2 DCBLD2 KIF2C LAPTM5 MMD2 CLDN11 PARK7 EHBP1L1 CLPP RENBP ADGRE1 P2RY6 TPM4 EIF4EBP1 MST1R KHDRBS1 PLEKHO2 CATSPER2 SKAP2 TMEM119 CD93 CSF1R PMP22 DDIT4L QPCT CDKL4 BIRC5 GPNMB TNFRSF11A R3HCC1 ATP4B GNB1 RSPH4A ACLY APOBEC1 RBP7 RHBDL1 TOP2A PTGES ECI1 SAP30 SIRPB1 SLC4A1 PYGB HOXA7 CC2D1A PLP2 NCAPH UBTD1 ITGAM TYROBP TNFRSF12A DPAGT1 FAM110B ATP6V1B2 ARHGAP9 IFI30 PLTP PLXDC1 CD14 AURKB MLXIPL DGAT1 KCNJ15 TPCN1 THNSL2 LDAF1 PFKFB4 NCKAP1L KLC4 IGSF21 CDHR5 CIMAP1C TENM4 ARPC5 MCOLN2 STXBP2 CYC1 GPT LRP12 BEX2 GDF3 ATP6V1C2 OSR2 SYNGR2 CD83 DPP7 HSD17B8 PLIN4 BEX4 NAGPA TRAM1 SLA AHNAK2 PNPLA3 KNTC1 CHN2 CES3 CNDP2 ADSS1 SLC29A3 STAC2 CYBA PEPD PHKG1 MAP4K1 CSRP2 PACS2 CMTM8 INMT MCU ABTB3 NUP93 EDN1 SLC1A3 CLIC6 MAN1C1 TLR2 VSTM2B SH3PXD2B MCL1 CLN3 MAN2B1 PEX11A MRPS35 VMA22 STAMBPL1 PDHA1 RNF128 DGCR6 SLC2A6 TUBB TMEM53 MYO1G PKM NRROS CTNNAL1 LPXN RBP4 LCP1 MCM10 EGR2 HOXB5 SLC27A2 TMEM106A LYZL4 F7 TNFRSF13B FLNA ABHD11 RNASEH2B CSF2RA TNFRSF1B KCNE5 TBC1D22A PRKCD CTF1 MFAP2 APBB1IP PRPS1 HDC ANGPT2 ARHGAP4 PXMP4 COL5A1 GPR34 BGN MMRN1 NCEH1 TIMP1 CHST3 ELOVL1 NANS RAB15 PDE1A APOC3 AP4S1 HAVCR2 SPHK2 POPDC2 LAYN ARHGAP25 PPP1R9A DPEP2 MGST3 SRXN1 HEXA PRCP IFT27 DDI2 STARD8 CCL27 APAF1 KIF11 MCCC2 MCM6 PLK2 C1QC GUCA1A SLAMF8 SNX24 PCK1 MCM5 GGACT GPSM3 FCER1G GJB3 CTSS CORO1A CHPT1 TREML1 RGS7BP IRF8 PYGL LY86 COL6A3 MFGE8 DDX31 SLC25A26 ADRB3 GNG2 NTSR2 GPR50 KCTD5 CXCL1 ABCD1 FBP1 LGALS3 HEBP1 SRD5A3 SLC43A1 B4GALT6 ATP6V1C1 LEPROT PLEKHM2 CTSH LRIG1 SLC4A2 FST CDK20 GPR137B RASA1 ATP6V0E2 ST3GAL6 RAMP2 TPH2 GNS LMTK1 ALDH6A1 PLEKHB2 DHRS9 CCDC86 SLC22A1 PPA1 SULT1C2 TES SLC15A3 ORM1 TNS3 PDE1B MMP13 MYOF RAB8B KRT18 C1QTNF12 SLC5A7 CYB5A ARHGAP30 SLC16A10 TPP1 VGLL4 CFL1 GSTP1 MMP3 VPS18 SHISA2 TSPAN7 PVALB ARHGAP19 CSTB CDH16 HMGA1 C1QB LSM12 LONP2 GLTP NNMT PSD4 CALML3 IER3 SELPLG CTDSPL MYO1F HSD17B10 PITPNA C2 MYL1 NR1I3 PLD3 ARHGAP22 MYO9B PIF1 UBD SGO2 FAM234A CAPZA1 LILRB4 CXCL9 NFAM1 KCNK6 FBXO36 SMAP2 PPP1R1A HOXA5 CHCHD6 GSTT1 PRRX2 TIMM50 CCL7 CITED4 SLAMF9 PIP5K1C TM6SF1 ALDH3B1 PDK4 NRM LRRC51 CD300LB NT5E NFKBID GRN SCAMP5 PTAFR B4GALNT1 WFS1 IAH1 TEF GDPD1 TLR7 GDF15 MFSD11 GSDMD PRM1 CCNB1 CACHD1 COTL1 TAOK3 HHEX AACS ACSBG1 SLC29A1 ACVR1C LMNB2 FEN1 TPSAB1 ST6GALNAC5 SESN1 GSTA3 STARD10 VAT1 ARPC1B SHKBP1 RGS10 CDT1 METRNL RSPH1 OSTF1 RHOC DDIT4 SCAMP2 MRPS30 FFAR2 PPIL6 INPP5D CLDN2 SLC37A1 NEURL3 ATP1A1 FBXO32 EIF4A1 CIB2 HCAR2 SLC25A35 NLRC4 PTS LMNA LDHD DAGLB CALML4 MVP DBF4 ATP1B1 POU3F1 B3GNT8 CCL2 PER2 GIPC1 LRG1 HSPA12B DOK2 FAHD2A OSTM1 FYB1 TNF SDC3 RAB3IL1 RP9 NOS3 PXMP2 CHAC1 PAK1 TLCD1 S1PR2 TLR6 THRSP TNK1 PLEKHA2 RIPK4 IL10 PTPN22 C5AR2 ADAM8 ELOVL6 HPCAL1 BCO2 BLTP3B HSPH1 NDRG2 HP ACSM5 FUBP1 CDO1 CXCL14 GSTK1 CYTH4 CCN5 COX6A2 FOLR2 TUBB2B KCNN4 SMPD3 ATP5F1C CSAD RIPK3 RAB25 SPSB2 CCL4 MTPN SLC5A6 CUZD1 CLEC7A PEDS1 CHAF1B CD68 VWA5A MFSD1 ATP6V1A ADAMTSL5 CTSL SNX8 GUSB MCAM HOXC6 RELL1 MOB3A CBX7 IGF2R CHST1 AP1B1 TOB1 PHGDH BMP4 GJA4 NUS1 SBSN CFD CYP2E1 LGMN TIPE2 SORT1 MRC1 NDUFS3 SVEP1 TUBB6 GSTA4 ATP6V0B F10 ASPNAT CLDN10 GRHPR ID1 EVI2A SPSB1 RPS6KA1 ACSS2 ART3 MYCL ZRANB3 CBR1 NRBP2 LY9 TPRA1 FIGNL1 TMEM134 TLN1 CYB561 SORL1 SLAMF7 FAM107A IRF5 UBE2E2 PALLD APCDD1 CDCA8 LOX CAMK2N2 FBLN7 MATK TNNC2 ITPRIPL2 GLA PIM3 RASD1 GYPA FBLN2 MYL9 CD63 SYN1 SUSD4 CCK UHRF1 MS4A7 NOSTRIN GNAI1 HTR2B SFXN1 SGPL1 MAD2L1 IL1RN NCF4 COLGALT1 STAP1 RUFY1 TREM2 TMED10 SNX30 E2F1 SDF2L1 SIK2 SLCO2B1 HVCN1 CLDN23 MMP9 ST3GAL5 FSTL1 CAMK2N1 AMOTL2 DNMT1 IYD KLHDC9 HSPB8 PANK3 PCCA SCARF2 PDZK1 REC8 KCNAB2 FCGR1A CBS CLDN22 COL3A1 SLC25A45 PLEKHA1 RGS5 BAX GSN GDE1 CD72 MPEG1 NUDT5 CXCL13 RFTN1 LMAN2L LCN2 EIF2B3 MFAP5 EBI3 DCT LMO2 CLDN3 CLCN7 PNLDC1 SOAT1 ARHGDIB CPE ARL4A NPY PRAMEF12 P2RY14 ANXA1 RAB11FIP5 WDR1 RBPMS2 CDK19 TBXAS1 ENPP1 GNA12 UBE2O LTB4R IQGAP3 IGSF9 ATP6AP2 HOMER2 MMP12 TROAP TMEM79 ALAS2 MMP2 NKIRAS2 ACAT2 DPPA3 NT5DC2 SPDL1 TLR8 IGF2BP2 RHOG HOXB7 TLR1 SERPINB12 SLC38A5 WFDC2 NNAT C5AR1 RAB31 P2RX4 GNPDA1 ARHGAP45 CLEC4D GPX3 TAGLN2 CD300A RCL1 CYTIP UNC93B1 TOR3A SLC7A9 WHAMM IL10RA PLA2G15 CTSB STC2 IDH3B GAS2L3 GAS7 LAMP1 HAGH ADIPOQ CCR5 TRHDE CDKN1A SLC44A3 SLC9B2 FRMD6 CCND1 PLAUR CAP1 SLC6A8 NR1D1 STARD3 OASL WSB2 BCKDHB PLEKHB1 SLC35E4 RAP1B GNA11 SULT1A1 METRN F13A1 MYO7A ADCY3 TRPT1 CAPG BTG1 TUBA1C DEGS2 DGKD GPRASP2 PLXNB2 ADCY7 LRRC36 SEMA4A CDCA2 DBP GLB1L2 ST6GALNAC4 CD9 CTSZ LIPF F9 PRR15L TCIRG1 HTRA2 ABHD14B RAC2 GHR PMVK DYNLRB2 MOCOS PLIN2 H2AZ1 LRRC25 APOBR PDIA3 SLC11A1 MKNK2 MCM3 PIP4K2A DNAJC4 ABCD2 RAB8A HSD11B1 C1QA CD180 HK3 BLVRA GPC3 PRKX AURKA BUB1B CKB MFNG CBFB TGIF1 OIT3 GATA6 SPI1 EHD4 SDC1 CPA3 OSBPL3 MND1 PEA15 SLC2A4 PLEKHG5 GPR183 RCAN1 DAB2IP HCLS1 BTK TGFB1 CCND2 ECHS1 MCM2 ACACB PDZK1IP1 KIF23 SLC9A4 MT-ATP6 PTPN6 IRAG2 HOXD9 ZYX CENPA NIBAN2 MICAL2 CD276 PFN1 HMGN3 RETN FLVCR2 ABHD12 ZBTB16 LIPN GLIPR1 RASA4 KCNK1 TATDN2 AARD NID2 CDC20 HAT1 UCK2 DCAKD NME5 SEMA4D MACROD1 IL7R NEDD4L MT-ND1 AR HSPA8 CLIC1 COL6A1 PRC1 PSTPIP1 ALAD PLCL2 CISD1 ABCG1 PRODH HEATR5A ETFB ZC3H12D PLCD1 TCEAL5 CD37 ECHDC2 SLC25A1 MDH2 FRRS1 ANPEP MMP11 FOS DOK3 GPRASP3 SRD5A2 SPRED1 SOX7 DCSTAMP INCENP PCOLCE CTSA APRT ATXN1 ARPC2 AMDHD2 CYFIP1 TNFAIP2 MSMO1 CMA1 NDN ATP1A2 PAWR GATA2 GCNT1 MARCKS PARD6G PRKCB ITGAD SLC41A2 SYNGR1 FBLIM1 C6 ARRB2 CDCA3 AGT PRRX1 RHOV MOGS TMEM45B SMOC1 PBK ADCY8 LAT2 KRT8 IMMP2L ACSM3 FAHD1 THBS2 AP2M1 KCNK13 MGST1 MAST3 SDCBP MYO1E ATP8B4 REEP1 NDRG1 NRG4 CDKN2C SNTA1 FFAR4 PPP1R3C TK1 SLC30A2 LAG3 DLG3 TPD52 CDA RPRML ACTN1 IER5L SNX20 GRB7 FXYD5 RASSF4 RASL11B ZFP90 ABCG4 PIK3CG HYCC1 COX18 UPB1 UAP1L1 ABCB4 HMOX1 CD99L2 LGALS3BP VAV1 CCL3 SNCA NTHL1 AZGP1 ENO2 PRSS12 VSIG4 CADM1 CPXM1 EVL WFDC1 PSAP FERMT3 WSB1 SAT2 CTSK TLR5 BLNK FASN TST CKAP2 PRTN3 HOXC9 SLC2A13 SLC39A11 DOK1 YIPF7 STAU2 CHD7 TICAM2 RAB9B ALOX5AP SPP1 CSK TIMP4 SLC39A6 PLEKHM3 EPS8 ARF6 FLVCR1 PLK1 TMEM120A ALG1 PITPNC1 LCTL AXIN2 EMP3 CTTNBP2NL FES SIRPA UFSP1 WIPF1 ST6GALNAC2 SH3BGRL3 CLN8 GPR68 SIGLEC1 CNR2 SLC2A3 NRCAM NES CDCA4 PPARG ACER3 PIK3AP1 CENPI GSTM5 CD44 PLPP6 CREG1 TPCN2 CCL24 GSC GPT2 RGS1 SPCS3
Column: 42003_2022_3369_MOESM3_ESM.xlsx-Fig_1a_b_c_24wHFD-id
Caption: Supplementary Data

Genes (21): ADAM17 CDKN1A RAC1 MDM2 BLVRA S100A8 F13A1 RPS3 CETN2 TJP1 ACADVL DAPK3 RUVBL1 CCNB1 BIRC5 PRPS1 CALML3 NR1D2 RNF31 RUNX1T1 GALM
Column: 42003_2022_3369_MOESM3_ESM.xlsx-Fig_2b-2-PTGS1
Caption: Supplementary Data

Genes (9): BIRC5 TJP1 DAPK3 CALML3 CDKN1A ADAM17 CCNB1 RAC1 MDM2
Column: 42003_2022_3369_MOESM3_ESM.xlsx-Fig_2e-Gene
Caption: Supplementary Data

Paper: PMC9156783
